Gene lists read by software from the paper's tables and supplementary files (Rummagene). Names were converted to human gene symbols, whatever the organism studied; row order is not kept.

Genes (7): CYP1A2 CYP2B6 CYP2D6 CYP2E1 CYP3A4 GAPDH NR1I2
Column: ijn-13-8561.nxml--Gene
Caption: reaction was set for 20 µL volume using 500 nM primer concentration (details in **Table 1**)  Sequence of primers used in the presented studyβ-actinAhRCARCYP1A2CYP2B6CYP2D6CYP2E1CYP3A4GAPDHPXR

Paper: PMC6300366
